Paper: PMC8475951
Gene lists read by software from the paper's tables and supplementary files (Rummagene). Names were converted to human gene symbols, whatever the organism studied; row order is not kept.

Column: Table_9.XLS-Sheet1-Supplementary_Table_9_The_37_core_modulatory_SE-lncRNAs_obtained_from_CNC_during_chondrogenic_differentiation_of_BMSCs; Table_8.XLS-sheet1-Supplementary_Table_8_The_5_core_regulatory_genes_associated_with_SE-lncRNAs_during_chondrogenic_differentiation_of_BMSCs
Caption: based on the correlation coefficient (correlation coefficient >0.9, p < 0.05; Figure 6 and **Supplementary Table 9**)  Click here for additional data file
Genes (5): CDK6 TES PMEPA1 ADIRF ENC1

Column: Table_7.XLS-Sheet1-Supplementary_Table_7_The_interactions_of_core_genes_enriched_by_signal-net_during_chondrogenic_differentiation_of_BMSCs
Caption: regulatory relationships among these genes during the chondrogenic differentiation of BMSCs (Figure 5 and **Supplementary Table 7**)  Click here for additional data file
Genes (18): IGF1R RET PDGFD CTBP2 HBEGF MYLK PPP1R12A FST MYH14 PRKG1 SH3GLB1 PPP1CB SGMS2 TCF7L2 ATP1B1 LAMA2 NRG1 CTNNB1

Column: Table_7.XLS-Sheet1-Unnamed_1
Caption: regulatory relationships among these genes during the chondrogenic differentiation of BMSCs (Figure 5 and **Supplementary Table 7**)  Click here for additional data file
Genes (17): UGCG RET TCF7L2 MYL10 ERBB4 CTNNB1 KCNMA1 ITGB1 CREB3L2 PPP1CB CREB5 KRAS IGF1R INHBA SLC8A1 PPP1R12A GJA1

Column: Table_5.XLS-Sheet1-Unnamed_2
Caption: 11 downregulated genes involved in significant pathways associated with chondrogenic differentiation (p < 0.05; **Supplementary Table 5**)  Click here for additional data file
Genes (90): SEPTIN6 PRKG1 LAMA2 CDC27 ADRB2 FMOD GJA1 HBEGF CHUK SPATA13 ZNF234 HSPG2 CDK6 CTNNB1 MYL10 GLS ZNF597 ZNF841 TWIST2 SLC38A1 ZNF275 YWHAE TPM1 BMI1 ITGB3 CALD1 POU2F1 ACTN1 GTF2B CTBP2 COL4A1 PRKAB2 ITGB1 ATP1B1 NRG1 SKIL CLDN14 ITGB5 SLC8A1 KRAS KCNMA1 ZNF605 COL5A2 TCF7L2 ZNF254 SEMA5A IGF1R ZFP69B TAF11 PDCD4 INHBA PDGFD ERBB4 MYB FBN1 JAG1 GTF2H1 BDKRB1 RUNX1 ZNF300 PLXNA3 E2F3 ZNF473 MYH14 COL4A2 TFAP4 ATXN1 EGR2 RGS2 CLTC CREB5 CREB3L2 UNC5B FOXO1 THBS1 BCL2L1 ATR EML4 MYLK PPP1R12A CIRSR FST ZNF189 THBS3 SESN3 PPP1CB SMAD7 SLC38A2 CDH2 THBS2

Column: Table_2.XLS-mRNAs-Supplementary_Table_2_Differentially_expressed_SE-lncRNAs_mRNAs_during_chondrogenic_differentiation_of_BMSCs
Caption: induction BMSCs and uninduced BMSCs of which 47 were upregulated and 30 were downregulated (**Supplementary Table 2**)  Click here for additional data file
Genes (307): GTF2B SLC39A6 PRKAB2 LY6K PIAS2 PMEPA1 SFRP5 BMI1 TTC39C SLC43A3 RGS2 BPTF INSIG2 TMEM171 GJA1 GTF2H1 ZBTB41 MORC3 ASB12 ITGB5 DNAJC21 DNAJC3 ZRANB2 TCEAL8 ENTPD7 GLS TACSTD2 ZNF254 CHD7 WFDC1 LARP7 ALPK2 KATNAL1 ZNF300 ZNF24 DEPTOR CTNNB1 FSTL3 ERBB4 CA12 IVNS1ABP OXA1L C6orf62 ZNF234 HNRNPA0 OSBPL2 ZNF189 APEX2 TMED2 ZC3H11A TRIP11 CGGBP1 COL4A2 ZNF296 NADK2 SEC62 CDH2 PHF14 EML4 IFFO2 ANLN CTBP2 NRG1 HSPG2 SEPTIN6 TMX1 MIA3 MANEA CXXC5 NPIPA8 LMCD1 JAG1 SULF2 SPTBN5 PHB2 RHOB ATR BDKRB1 ZNF69 FAR1 KMT5B PXDC1 DAP KCND3 SIK3 POU2F1 FMOD DPYSL3 SLC38A4 TMEM167B ATL2 TWIST2 PUS10 ZNF275 MALT1 PDGFD BOD1L1 AKR1C2 C14orf93 ZNF841 APBB2 TCEAL9 TRERF1 PKDCC TLCD2 ECD ELF1 SLC29A3 CREB5 PLXNA3 ZNF146 DUSP22 COL16A1 COPB2 RUNX1 YWHAE IGF1R TES MYH14 ATXN1 CRY1 HBEGF ACBD3 ZNF473 CUL5 ATP10A BPGM PLXNC1 LSR LCOR SGMS2 COPZ2 SDE2 ATP6V0E2 KRAS SH3GLB1 FOXC2 FAT1 RBM7 SLC26A9 PPP1CB G3BP2 MTF2 FBN1 CALD1 MYB COL4A1 PCMTD1 CCBE1 STRN3 CLDN14 HNRNPH2 SEMA5A H1-2 FANCE SSR1 RNF217 SLC38A2 THBS2 NRXN2 SLMAP PGBD1 ETV6 H2AX SRBD1 NINJ2 GALNT5 MMP11 RGMB PDZRN3 TULP4 ANKRD50 ADAM12 EFR3A OMD TXNRD1 XTBD1 SLC16A1 ADIRF LNPEP RCBTB2 SFRP1 NHEJ1 AEBP1 CDK6 ENC1 ABLIM3 ETS2 CDR2 ANKRD1 LARP1B TYRO3 IGFBP6 SSPN SMCHD1 SHROOM3 PPP1R12A MFAP2 ARHGAP31 MAMDC2 MYOZ1 MDFI HOPX NRIP3 FST ALG14 ZNF605 TGFBI RNF6 MBD4 THBS3 MYLK ZDHHC6 ACTN1 POLR2E CIRSR PDE4DIP FOXE3 SESN3 LGR4 SMAD7 RAB31 CTHRC1 ATPSCKMT ITGB3 ATP1B1 E2F3 LAS1L CRNN BCL2L1 ING3 PDCD4 ZFP69B TMF1 CYB5R4 SLC8A1 DUSP4 CDC27 EGR2 DBP PRSS23 TFAP4 CREBZF STK38L CREB3L2 MPHOSPH8 TMTC3 SLC46A3 FOXO1 PRKG1 PDS5B ZBTB5 ADRB2 KCNMA1 GRAMD2B SPATA13 NDEL1 SPARC COL5A2 REST MAPK6 MED13L LAMA2 CARD19 INHBA UGCG FAH ITGB1 EAF2 ACBD5 CHUK IGF2R EFEMP1 TASOR2 RHOBTB1 DOCK7 PPP1R2 THBS1 TCF7L2 CNOT8 MICAL2 TPM1 BGN RET SEL1L LAMP5 HMGA1 RBM39 ZNF695 RTN4RL1 CLTC PRRX1 ZNF644 SHPRH SCN9A PDE7B ZNF597 UNC5B BRWD1 MYL10 ADM EXOC5 TAF11 TCF23 SPRY2 MARCHF7 SKIL
